Gene lists read by software from the paper's tables and supplementary files (Rummagene). Names were converted to human gene symbols, whatever the organism studied; row order is not kept.

Genes (7): IL3RA PTPRC CD19 THBD NCAM1 CD14 FUT4
Column: 41467_2025_58220_MOESM1_ESM.pdf-6-Target

Paper: PMC11953300
